Gene lists read by software from the paper's tables and supplementary files (Rummagene). Names were converted to human gene symbols, whatever the organism studied; row order is not kept.

Genes (253): CEACAM6, RSKR, FSCN2, RBMS3, HAGHL, PPM1L, PIGL, HSF4, HPSE2, PCP2, NEIL1, ITIH4, PRKAR2A, PAQR6, CHI3L2, MIOX, AMY2B, CLEC18B, NPIPB3, NUTM2F, FOXH1, CRYGS, STPG3, KCNJ15, ZNHIT2, TEKT4, ARMC12, CFAP65, FBXL8, TTLL3, CXCL3, SEC31B, LRRC37A3, RGS7BP, SLC25A27, BMPER, FAT3, CCBE1, PRDM12, SLC24A5, IL33R, PILRB, ATP2B4, MC1R, FAM186A, CAMK2B, ZNF692, LTB4R, NR4A3, CDK3, TCIM, IZUMO4, NFATC2, CHTF18, CCDC183, MYO15B, TBC1D3B, PDIA2, SLC7A9, POU5F1B, CYSRT1, GPRIN3, STOX2, TROAP, HOXC4, MEF2B, SLC16A7, CYP2D7, GALNT5, COL11A2, SCX, LPP, REL, SCNN1D, SLC25A34, DNAH17, SYT10, HGFAC, SLC8A1, DAPP1, PROZ, TRIM22, KCNIP2, PRKG1, BIRC3, MAPK8IP3, RAB9B, DMBT1, SLC9A5, CCDC78, IL6ST, HES4, GJA1, ZNF862, TAOK1, HPX, THBS1, NCOA7, B4GALNT4, CPT1B, BRICD5, SLC39A4, AKR7L, APOBEC3C, QRICH2, YJEFN3, KITLG, GPT, AGAP6, NPW, BHLHE40, CLEC18A, CCDC17, CLCA2, LCN12, TMEM31, NHSL2, ITGA9, CPLX1, MAMDC4, MYOCD, SLC34A3, INHA, ADAMTS5, WFIKKN1, CHRNA10, AGER, SAPCD1, RHPN1, GPC2, MXD3, H4C5, ENO3, ATOH7, H3C14, H4C4, ANKLE1, WDR27, HOXC5, EME2, TIGD1, SLFNL1, CPNE7, LY6G5B, PRKCB, BMAL2, KCNAB3, SAMHD1, CYP2D6, SLC5A8, NTN5, NOXA1, PROM1, KRT6A, GPR35, MCC, LINGO3, PIK3CG, SACK1B, ASIC3, TMPRSS5, ITGA8, RNF152, CXCL2, FTCD, DCST2, PACSIN1, ITGA2, AMH, ADAMTS13, OSMR, SMIM45, MST1, STRC, DUSP5, TMLHE, OR2B6, PIDD1, EPCIP, GSDMB, ADRA1A, PCSK4, LRP1B, FMN1, GPR183, DRD1, SLC23A3, GABBR1, LYG1, STKLD1, SPDYA, DNASE1L2, CSAD, IQCN, A2ML1, STARD4, LENG8, CASKIN1, KRTAP5-1, RAB27B, GOLGA8A, TNFAIP3, RSRP1, GOLGA8B, LEAP2, ARMH1, UBAP1L, TBC1D3C, UCN, CXCL8, SERINC4, FGL2, CIMIP2A, SEMA3A, MAN2A1, MATCAP1, SLC26A2, HAS2, CLCA4, EGFL8, ZGLP1, PABPC1L, ZFP36, GEM, LSMEM1, KLHL17, TNFRSF10C, CATSPERQ, PRR22, CCNL2, ITGB3, WWTR1, ARHGAP33, HEXD, DDR2, RGS11, FGF17, WDR97, KIFC2, TERT, LAMP3, GCNA, PROX1, HFE, P2RY11, UBXN10, TBC1D3H, GNAL, LONRF3, NPFF, SPRN, GCNT4, RSPH10B2
Column: mmc2.xlsx-Suppl_Table_3-Supplementary_Table_3_LINC01089_Derieved_DEGs_from_TCGA-PRAD_dataset_fold_change_2_q_0_001

Genes (15): DNAH17, ANKLE1, LY6G5B, LENG8, MIOX, SLC23A3, NTN5, OR2B6, AMH, GOLGA8B, RSKR, ARHGAP33, SLC9A5, AGAP6, COL11A2
Column: mmc2.xlsx-Suppl_Table_4-Supplementary_Table_4_Componets_gene_of_Sig15; mmc2.xlsx-Suppl_Table_5-Supplementary_Table_5_Sig15_Component_genes_role_in_cancer

Paper: PMC13696824
